Gene lists read by software from the paper's tables and supplementary files (Rummagene). Names were converted to human gene symbols, whatever the organism studied; row order is not kept.

Genes (10): CEBPB, TNFRSF19, MMP1, CD8B, CXCL8, PTGS2, IL1R2, CD8A, KIT, CLEC7A
Column: v1.xml-Table_5-Gene

Paper: PMC13517656
